Paper: PMC9465033
Gene lists read by software from the paper's tables and supplementary files (Rummagene). Names were converted to human gene symbols, whatever the organism studied; row order is not kept.

Column: Table1.XLSX-Supplemental_table_2-FGF_FGFR_family
Caption: Click here for additional data file
Genes (23): FGF1, FGF10, FGF12, FGF13, FGF14, FGF16, FGF17, FGF18, FGF19, FGF2, FGF21, FGF22, FGF23, FGF3, FGF4, FGF5, FGF6, FGF7, FGF9, FGFR1, FGFR2, FGFR3, FGFR4
